Paper: PMC5751143
Source: Rummagene, which extracts columns of genes from supplementary tables. Genes are given as human symbols even where the study used another organism, and not in the table's order.

Column: ijms-18-02540.nxml--Target_mRNA
Caption: play important roles in cancer and regulate PD-L1 directly or indirectly (Figure 1 and **Table 1**)  MicroRNAs involved in PD-1/PD-L1 signaling pathway and their respective target genesPD-1PD-L1IFN-γIFNGRSTAT1IRF1PTENMTOREIF4BSHP2FOS
Genes (9): CD274 EIF4B FOS IFNGR1 IRF1 MTOR PTEN PTPN11 STAT1
